Paper: PMC9126727
Gene lists read by software from the paper's tables and supplementary files (Rummagene). Names were converted to human gene symbols, whatever the organism studied; row order is not kept.

Column: ECAM2022-7291434.nxml--Target
Caption: node of 16.585. There were 21 candidate targets with a “degree” value ≥average “degree” (**Table 1**)  21 candidate targets with a degree greater than averageTNFVEGFAAKT1TP53PTGS2CXCL8JUNIL10IL1BMAPK1CCND1HMOX1STAT1APPVEGF2PTENCRPSELEF2HIF1ASOD1
Genes (20): AKT1 APP CCND1 CRP CXCL8 F2 HIF1A HMOX1 IL10 IL1B JUN MAPK1 PTEN PTGS2 SELE SOD1 STAT1 TNF TP53 VEGFA
